Paper: PMC7661115
Gene lists read by software from the paper's tables and supplementary files (Rummagene). Names were converted to human gene symbols, whatever the organism studied; row order is not kept.

Column: 8872577.f1.doc-3-Gene
Caption: Table S1: quality control of WES. Table S1-1: raw data results. Table S1-2: clean data results. Table. S1-3: exome coverage statistic. Table S2: indel and SNP gene. Table S2-1: indel genes. Table S2-2: SNP genes. Figure S1: GO annotation of mutant genes. Figure S2: valproic acid- (VPA-) induced mice show autism-like behavior. (a) In the three-chamber social interaction analysis, normal mice were more likely to engage in social interactions than VPA-induced mice. (b) In the elevated maze test, the percentage of time that the mice in the VPA group remained in the open arms was significantly reduced. (c) In the open field test, VPA-induced mice spent less time in the central area than control mice. (d) In the Y-maze test, mice treated with VPA showed more stereotyped repetitive behavior than control mice. Data are expressed as the mean ± SEM, ∗P < 0.05, ∗∗P < 0.01, ∗∗∗P < 0.001 vs. the control group, n = 10  Click here for additional data file
Genes (17): ABCB1 DYNC1I2 NOP9 RBMX OTOGL SLC45A1 TXLNG SHCBP1L SOX12 ANTXRL ARID3A KRT10 TPM4 ARID1B ZNF717 CIRSR ZNF281

Column: 8872577.f1.doc-4-Gene
Genes (63): PPFIBP1 USF3 BSX ZNF717 EIF5B PUS10 CDC42BPG DNMT3L TPTE TMEM176A KIF4A PPP1R12C ZNF316 ZNFX1 C2CD4A F8 ANKLE1 SALL1 ARRB2 MUC3A CCDC7 ARL15 ATP1A4 ACTG1 TADA1 TCHP PPP1R36 PLXNB1 SQOR COL6A6 PLBD1 PWWP2A ZNF697 TPM1 PABPC3 OR2L2 XRCC4 OBSL1 TANC2 CNTLN AKNA PEAK3 DDX3X AVIL VWF LRRTM4 PON1 BRSK1 CASKIN2 GPR153 PLB1 NCKAP5 C3 ELAPOR1 MTCL3 SEC22C TFPI AHNAK2 NPIPB11 CYP2F1 JOSD1 SAPCD2 UBR4

Column: BMRI2020-8872577.nxml--Gene
Caption: with ASD and their parents. The quality control of WES analysis is described in **Table 1**  Screening resultsKIF4AAVILPUS10ARL15ARRB2
Genes (5): ARRB2 ARL15 KIF4A AVIL PUS10
